Paper: PMC10087069
Source: Rummagene, which extracts columns of genes from supplementary tables. Genes are given as human symbols even where the study used another organism, and not in the table's order.

Column: CTS-16-575-s001.docx-1-Targetb
Caption: 13 The sequences and targets for this set of ASOs are listed in Table **S1**  Tables S1‐S4  Click here for additional data file
Genes (14): TNF, ANGPTL3, F11, CRP, FGFR4, APOC3, KLKB1, LPA, APOB, DGAT2, TTR, PTPN1, NR3C1, GCGR
